Paper: PMC5109569
Source: Rummagene, which extracts columns of genes from supplementary tables. Genes are given as human symbols even where the study used another organism, and not in the table's order.

Column: 1349-7235-55-3001.nxml--Gene
Caption: seen in polycystic kidney disease. The genetic mutations associated with NPH-MCKD are shown in **Table 1**  Gene Mutations Associated with NPH-MCKDNPHP1NPHP2NPHP3NPHP4IQCB1, NPHP5CEP290, NPHP5GLIS2MUC1UMOD
Genes (7): GLIS2, INVS, MUC1, NPHP1, NPHP3, NPHP4, UMOD
